Paper: PMC7442484
Source: Rummagene, which extracts columns of genes from supplementary tables. Genes are given as human symbols even where the study used another organism, and not in the table's order.

Column: aba8968_Tables_S1_to_S13.xlsx-S13-Unnamed_3
Caption: aba8968_Tables_S1_to_S13.xlsx
Genes (7): SLC40A1, GPX4, BRD4, CXCL8, IL6, ACSL4, CXCL1
